Paper: PMC5053117
Source: Rummagene, which extracts columns of genes from supplementary tables. Genes are given as human symbols even where the study used another organism, and not in the table's order.

Column: 12863_2016_442_MOESM1_ESM.xlsx-Untitled_17-Gene_Symbol_Transcript_IPA
Genes (103): AIG1, ALDH5A1, ANKRD42, ANKRD55, AP2S1, ARHGEF10, ATP5PB, BIN3, BRINP1, CCNI2, CDK14, CFAP300, COA5, COG4, COQ3, COX7A2L, CPB1, CYB5D2, CYCS, CYP27A1, DHRS1, DHRS4, DNAJC15, EBPL, EGFLAM, EIF4EBP1, EPAS1, EXTL2, FAM3B, FHIP1A, GDPD2, GNPTG, GSTA4, GSTO1, H2AC6, HACD1, HGSNAT, HLA-B, HSD11B1L, INSYN1, LHCGR, LYPD6, LYPD6B, LYVE1, MCUB, MCUR1, METTL24, MGARP, MGAT5, MORN4, MRPL11, MRPL18, MRPL46, NDE1, NHEJ1, NME1, NME6, NQO1, OAS1, OOEP, OR6C2, OS9, P2RX5, PDXK, PEX12, PHYH, POLR2L, PSMG1, PTP4A2, PTPN13, RAB32, RBIS, RNASE4, RPL13, RPP30, SACK1A, SCO1, SH3D19, SLC22A3, SLC2A9, SLC39A9, SNCB, SNRPD3, SPATA20, SUMF2, SUMO2, TF, TMEM128, TMEM14C, TMEM220, TMEM54, TNFRSF10A, TSFM, TSR3, TTLL1, UBE2Q1, UNC50, USP31, VIM, XDH, ZFP57, ZNF74, ZSWIM7

Column: 12863_2016_Article_442.nxml--Upstream_regulator
Caption: into molecular and cellular functions and regulatory processes, in which the genes encoding the 1**2**  Top five upstream regulators of the Ingenuity® upstream analysesPRLNRF1MAPK7NFE2L2CHD5
Genes (5): CHD5, MAPK7, NFE2L2, NRF1, PRL
